Paper: PMC9166598
Source: Rummagene, which extracts columns of genes from supplementary tables. Genes are given as human symbols even where the study used another organism, and not in the table's order.

Column: 12905_2022_Article_1788.nxml--Unnamed_0
Caption: with a lower risk of involvement of the gastrointestinal tract (OR: 0.158; 95% CI 0.026–0.9**4**)  Association of weighted and unweighted PRS, and inflammatory proteins and TSH receptor antibodiesWeighted PRSAXIN1TRAbST1A1CXCL9OSMMCP-1TNFRSF9Unweighted PRS
Genes (6): OSM, AXIN1, TNFRSF9, SULT1A1, CXCL9, CCL2
